Paper: PMC10809641 (part 1 of 5)
Source: Rummagene, which extracts columns of genes from supplementary tables. Genes are given as human symbols even where the study used another organism, and not in the table's order.

Column: DataSheet3.pdf-3-UCSC_RefGene_Name
Genes (38): A1BG A1CF A2M A2ML1 A4GALT A4GNT AAAS AACS AADAC AADACL3 AADACL4 AADAT AAGAB AAK1 AAMDC AAMP AANAT AARD AARS1 AARS2 AARSD1 AASDH AASDHPPT AASS AATF ABAT ABCA1 ABCA10 ABCA12 ABCA13 ABCA2 ABCA3 ABCA4 ABCA6 GGACT LMTK1 PVALEF RBFOX1

Column: DataSheet3.pdf-4-ABCA7
Genes (45): ABCA8 ABCA9 ABCB1 ABCB10 ABCB11 ABCB4 ABCB5 ABCB6 ABCB7 ABCB8 ABCB9 ABCC1 ABCC10 ABCC11 ABCC12 ABCC2 ABCC3 ABCC4 ABCC5 ABCC6 ABCC8 ABCC9 ABCD1 ABCD2 ABCD3 ABCD4 ABCE1 ABCF1 ABCF2 ABCF3 ABCG1 ABCG2 ABCG4 ABCG5 ABCG8 ABHD1 ABHD10 ABHD12 ABHD12B ABHD13 ABHD14A ABHD14B ABHD15 ABHD16A ABHD16B

Column: DataSheet3.pdf-5-ABHD17B
Genes (48): ABHD2 ABHD3 ABHD4 ABHD5 ABHD6 ABHD8 ABI1 ABI2 ABI3 ABI3BP ABL1 ABL2 ABLIM1 ABLIM2 ABLIM3 ABO ABR ABRA ABRACL ABT1 ABTB1 ABTB2 ACAA1 ACAA2 ACACA ACACB ACAD10 ACAD8 ACAD9 ACADM ACADS ACADVL ACAN ACAP1 ACAP2 ACAP3 ACAT1 ACAT2 ACBD3 ACBD4 ACBD5 ACBD6 ACBD7 ASIC1 ASIC2 ASIC3 ASIC4 ASIC5

Column: DataSheet3.pdf-6-ACCS
Genes (49): ACCSL ACD ACE ACE2 ACER1 ACER2 ACER3 ACHE ACIN1 ACKR2 ACKR3 ACKR4 ACLY ACMSD ACO1 ACO2 ACOT1 ACOT11 ACOT12 ACOT13 ACOT2 ACOT4 ACOT6 ACOT7 ACOT8 ACOT9 ACOX1 ACOX2 ACOX3 ACOXL ACP1 ACP2 ACP3 ACP4 ACP5 ACP6 ACR ACRBP ACRV1 ACSBG1 ACSBG2 ACSF2 ACSF3 ACSL1 ACSL3 ACSL4 GCNA PXYLP1 SDHAF3

Column: DataSheet3.pdf-7-ACSL5
Genes (47): ACSL6 ACSM1 ACSM3 ACSM4 ACSM5 ACSM6 ACSS1 ACSS2 ACSS3 ACTA1 ACTA2 ACTB ACTBL2 ACTC1 ACTG1 ACTG2 ACTL10 ACTL6A ACTL6B ACTL8 ACTL9 ACTN1 ACTN2 ACTN3 ACTN4 ACTR10 ACTR1A ACTR1B ACTR2 ACTR3 ACTR3B ACTR3C ACTR5 ACTR6 ACTR8 ACTRT1 ACTRT2 ACVR1 ACVR1B ACVR1C ACVR2A ACVR2B ACVRL1 ACY1 ACY3 ACYP1 ACYP2

Column: DataSheet3.pdf-8-ADA
Genes (43): ADAD1 ADAD2 ADAM10 ADAM11 ADAM12 ADAM15 ADAM17 ADAM18 ADAM19 ADAM2 ADAM20 ADAM21 ADAM22 ADAM23 ADAM28 ADAM29 ADAM30 ADAM32 ADAM33 ADAM7 ADAM8 ADAM9 ADAMDEC1 ADAMTS1 ADAMTS10 ADAMTS12 ADAMTS13 ADAMTS14 ADAMTS15 ADAMTS16 ADAMTS17 ADAMTS18 ADAMTS19 ADAMTS2 ADAMTS20 ADAMTS3 ADAMTS4 ADAMTS5 ADAMTS6 ADAMTS7 ADAMTS8 ADAMTS9 MAPDA

Column: DataSheet3.pdf-9-ADAMTSL1
Genes (45): ADAMTSL2 ADAMTSL3 ADAMTSL4 ADAMTSL5 ADAP1 ADAP2 ADAR ADARB1 ADARB2 ADAT1 ADAT2 ADAT3 ADCK1 ADCK2 ADCK5 ADCY1 ADCY10 ADCY2 ADCY3 ADCY4 ADCY5 ADCY6 ADCY7 ADCY8 ADCY9 ADCYAP1 ADCYAP1R1 ADD1 ADD2 ADD3 ADGB ADGRA1 ADGRA2 ADGRA3 ADGRB1 ADGRB2 ADGRB3 ADGRD1 ADGRE1 ADGRE2 ADGRE3 ADGRE5 ADGRF1 COQ8A COQ8B

Column: DataSheet3.pdf-10-ADGRF3
Genes (47): ADGRF4 ADGRF5 ADGRG1 ADGRG2 ADGRG3 ADGRG4 ADGRG5 ADGRG6 ADGRG7 ADGRL1 ADGRV1 ADH1B ADH5 ADH7 ADHFE1 ADI1 ADIG ADIPOQ ADIPOR1 ADIPOR2 ADK ADM ADM2 ADNP ADNP2 ADO ADORA1 ADORA2A ADORA2B ADORA3 ADPGK ADPRH ADPRHL1 ADPRS ADRA1A ADRA1B ADRA1D ADRA2A ADRA2B ADRA2C ADRB1 ADRB2 ADRB3 ADRM1 ADSL GRK2 GRK3

Column: DataSheet3.pdf-11-ADSS
Genes (41): ADSS1 ADTRP AEBP1 AEBP2 AEN AFAP1 AFAP1L1 AFAP1L2 AFF1 AFF2 AFF3 AFF4 AFG3L2 AFM AFMID AFP AFTPH AGA AGAP1 AGAP2 AGAP3 AGAP4 AGAP5 AGAP6 AGBL1 AGBL2 AGBL3 AGBL4 AGBL5 AGER AGFG1 AGFG2 AGGF1 AGK AGL AGMAT AGMO AGO2 AGO3 AGO4 TLE5

Column: DataSheet3.pdf-12-AGPAT1
Genes (45): AGPAT2 AGPAT3 AGPAT4 AGPAT5 AGPS AGR2 AGRN AGT AGTPBP1 AGTR1 AGTRAP AGXT AGXT2 AHCTF1 AHCY AHCYL1 AHCYL2 AHDC1 AHI1 AHNAK AHNAK2 AHR AHRR AHSA1 AHSG AICDA AIF1 AIF1L AIFM1 AIFM2 AIFM3 AIG1 AIM2 AIMP1 AIMP2 AIP AIPL1 AIRE AJAP1 AJUBA CRYBG2 ETNPPL GPAT4 HYKK PHYKPL

Column: DataSheet3.pdf-13-AK1
Genes (47): AK2 AK3 AK4 AK5 AK7 AK8 AK9 AKAP1 AKAP10 AKAP11 AKAP12 AKAP13 AKAP14 AKAP3 AKAP4 AKAP5 AKAP6 AKAP7 AKAP8 AKAP8L AKAP9 AKIP1 AKIRIN1 AKNA AKNAD1 AKR1A1 AKR1B1 AKR1B10 AKR1B15 AKR1C1 AKR1C2 AKR1C3 AKR1C4 AKR1C8 AKR1D1 AKR1E2 AKR7A2 AKR7A3 AKR7L AKT1 AKT1S1 AKT2 AKT3 AKTIP ALAD ALAS1 PALM2AKAP2

Column: DataSheet3.pdf-14-ALAS2
Genes (46): ALB ALCAM ALDH16A1 ALDH18A1 ALDH1A1 ALDH1A2 ALDH1A3 ALDH1B1 ALDH1L1 ALDH1L2 ALDH2 ALDH3A1 ALDH3A2 ALDH3B1 ALDH3B2 ALDH4A1 ALDH5A1 ALDH6A1 ALDH7A1 ALDH8A1 ALDH9A1 ALDOA ALDOB ALDOC ALG1 ALG10B ALG11 ALG12 ALG13 ALG14 ALG2 ALG3 ALG5 ALG6 ALG8 ALG9 ALK ALKBH1 ALKBH2 ALKBH3 ALKBH4 ALKBH5 ALKBH6 ALKBH7 ALKBH8 ALLC

Column: DataSheet3.pdf-15-ALMS1
Genes (47): ALOX12 ALOX12B ALOX15 ALOX15B ALOX5 ALOX5AP ALOXE3 ALPG ALPI ALPK1 ALPK2 ALPK3 ALPL ALPP ALS2 ALS2CL ALX1 ALX3 ALX4 ALYREF AMACR AMBN AMBP AMBRA1 AMD1 AMDHD1 AMDHD2 AMER2 AMER3 AMFR AMH AMHR2 AMIGO2 AMIGO3 AMMECR1 AMMECR1L AMN AMN1 AMOT AMOTL1 AMOTL2 AMPD1 CATSPERT FLACC1 JAML SLC35G6 TMEM237

Column: DataSheet3.pdf-16-AMPD2
Genes (47): AMPD3 AMPH AMT AMTN AMY2A AMY2B AMZ1 ANAPC1 ANAPC10 ANAPC11 ANAPC13 ANAPC15 ANAPC16 ANAPC2 ANAPC5 ANAPC7 ANG ANGEL1 ANGEL2 ANGPT1 ANGPT2 ANGPT4 ANGPTL2 ANGPTL4 ANGPTL5 ANGPTL6 ANGPTL7 ANK1 ANK2 ANK3 ANKAR ANKDD1A ANKDD1B ANKEF1 ANKFN1 ANKFY1 ANKH ANKHD1 ANKIB1 ANKK1 ANKLE1 ANKLE2 ANKMY1 ANKMY2 ANKRA2 ANKRD10 ANKRD11

Column: DataSheet3.pdf-17-ANKRD12
Genes (41): ANKEF1 ANKRD13A ANKRD13B ANKRD13D ANKRD16 ANKRD17 ANKRD18A ANKRD2 ANKRD20A1 ANKRD22 ANKRD23 ANKRD24 ANKRD26 ANKRD27 ANKRD28 ANKRD29 ANKRD30B ANKRD30BL ANKRD31 ANKRD33 ANKRD33B ANKRD34A ANKRD34B ANKRD34C ANKRD35 ANKRD36 ANKRD36C ANKRD37 ANKRD39 ANKRD40 ANKRD42 ANKRD44 ANKRD45 ANKRD46 ANKRD49 ANKRD50 ANKRD52 ANKRD53 ANKRD54 SLF1 SOWAHA

Column: DataSheet3.pdf-18-ANKRD55
Genes (46): ANKRD6 ANKRD60 ANKRD61 ANKRD62 ANKRD63 ANKRD66 ANKRD9 ANKS1A ANKS1B ANKS3 ANKS4B ANKS6 ANKUB1 ANKZF1 ANLN ANO1 ANO10 ANO2 ANO3 ANO4 ANO5 ANO6 ANO7 ANO8 ANO9 ANOS1 ANP32A ANP32B ANP32D ANP32E ANPEP ANTXR1 ANTXR2 ANTXRL ANXA1 ANXA10 ANXA11 ANXA13 ANXA2 ANXA3 ANXA4 ANXA5 ANXA6 SOWAHB SOWAHD ZFAND4

Column: DataSheet3.pdf-19-ANXA7
Genes (45): ANXA8L1 ANXA9 AOAH AOC1 AOC2 AOC3 AOX1 AP1AR AP1B1 AP1G1 AP1G2 AP1M1 AP1S1 AP1S2 AP1S3 AP2A1 AP2A2 AP2B1 AP2M1 AP2S1 AP3B1 AP3B2 AP3D1 AP3M1 AP3M2 AP3S1 AP3S2 AP4B1 AP4E1 AP4M1 AP4S1 AP5B1 AP5Z1 APAF1 APBA1 APBA2 APBA3 APBB1 APBB1IP APBB2 APBB3 APC APC2 APCDD1 APCDD1L

Column: DataSheet3.pdf-20-APCDD1L-AS1
Genes (46): APCS APEH APELA APEX2 APH1A APH1B API5 APIP APLF APLN APLP1 APLP2 APMAP APOA1 APOA4 APOA5 APOB APOBEC1 APOBEC2 APOBEC3A APOBEC3A_B APOBEC3B APOBEC3C APOBEC3D APOBEC3F APOBEC3G APOBEC3H APOBEC4 APOBR APOC1 APOC2 APOC3 APOC4 APOD APOE APOH APOL1 APOL2 APOL3 APOL5 APOL6 APOLD1 APOM APOO CENPS-CORT NAXE

Column: DataSheet3.pdf-21-APOOP5
Genes (48): APP APPBP2 APPL1 APPL2 APRT APTX AQP1 AQP10 AQP11 AQP12A AQP12B AQP2 AQP4 AQP5 AQP6 AQP7 AQP8 AQP9 AR ARAF ARAP1 ARAP2 ARAP3 ARC ARCN1 AREG AREL1 ARF1 ARF3 ARF4 ARF5 ARF6 ARFGAP1 ARFGAP2 ARFGAP3 ARFGEF1 ARFGEF2 ARFGEF3 ARFIP1 ARFIP2 ARFRP1 ARG1 ARG2 ARGFX ARGLU1 ARHGAP1 ARHGAP10 COA8

Column: DataSheet3.pdf-22-ARHGAP11A
Genes (48): ARHGAP12 ARHGAP15 ARHGAP17 ARHGAP18 ARHGAP19 ARHGAP20 ARHGAP21 ARHGAP22 ARHGAP23 ARHGAP24 ARHGAP25 ARHGAP26 ARHGAP27 ARHGAP28 ARHGAP29 ARHGAP30 ARHGAP31 ARHGAP32 ARHGAP33 ARHGAP35 ARHGAP36 ARHGAP39 ARHGAP4 ARHGAP40 ARHGAP42 ARHGAP44 ARHGAP6 ARHGAP8 ARHGAP9 ARHGDIA ARHGDIB ARHGDIG ARHGEF1 ARHGEF10 ARHGEF10L ARHGEF11 ARHGEF12 ARHGEF15 ARHGEF16 ARHGEF17 ARHGEF18 ARHGEF19 ARHGEF2 ARHGEF26 ARHGEF28 ARHGEF3 ARHGEF37 ARHGEF38

Column: DataSheet3.pdf-23-ARHGEF4
Genes (48): ARHGEF35 ARHGEF6 ARHGEF7 ARHGEF9 ARID1A ARID1B ARID2 ARID3A ARID3B ARID3C ARID4B ARID5A ARID5B ARIH1 ARIH2 ARL1 ARL10 ARL13A ARL13B ARL14 ARL14EP ARL15 ARL16 ARL17A ARL2 ARL2BP ARL3 ARL4A ARL4C ARL4D ARL5A ARL5B ARL5C ARL6 ARL6IP1 ARL6IP4 ARL6IP5 ARL6IP6 ARL8A ARL8B ARL9 ARMC1 ARMC10 ARMC12 ARMC2 ARMC3 ARMC5 ODAD2

Column: DataSheet3.pdf-24-ARMC6
Genes (46): ACTRT3 ARMC7 ARMC8 ARMC9 ARMCX1 ARMCX2 ARMCX3 ARMCX4 ARMCX5 ARMCX5-GPRASP2 ARMCX6 ARNT ARNT2 ARPC1A ARPC1B ARPC2 ARPC3 ARPC4 ARPC4-TTLL3 ARPC5 ARPC5L ARPIN ARPP19 ARPP21 ARRB1 ARRB2 ARRDC1 ARRDC2 ARRDC3 ARRDC4 ARRDC5 ARSA ARSB ARSD ARSF ARSG ARSH ARSI ARSJ ARSK ARSL ART1 ART3 ART4 BMAL1 BMAL2

Column: DataSheet3.pdf-25-ART5
Genes (47): ARV1 ARVCF ARX AS3MT ASAH1 ASAH2B ASAP1 ASAP2 ASAP3 ASB1 ASB10 ASB11 ASB13 ASB14 ASB15 ASB16 ASB18 ASB2 ASB4 ASB5 ASB6 ASB7 ASB8 ASB9 ASCC1 ASCC2 ASCC3 ASCL1 ASCL2 ASCL3 ASCL4 ASCL5 ASF1A ASF1B ASGR1 ASGR2 ASH1L ASH2L ASIC1 ASIC2 ASIC3 ASIC4 ASIP ASL ASNS CLMP GET3

Column: DataSheet3.pdf-26-ASNSD1
Genes (49): ASPA ASPDH ASPG ASPH ASPHD1 ASPHD2 ASPM ASPRV1 ASPSCR1 ASRGL1 ASS1 ASTE1 ASTL ASTN1 ASTN2 ASXL1 ASXL2 ASXL3 ASZ1 ATAD1 ATAD2 ATAD2B ATAD3A ATAD3B ATAD3C ATAT1 ATCAY ATE1 ATF1 ATF3 ATF4 ATF5 ATF6 ATF6B ATF7 ATF7IP ATF7IP2 ATG10 ATG101 ATG12 ATG13 ATG14 ATG16L1 ATG16L2 ATG2A ATG2B ATG3 ATG4A INTS13

Column: DataSheet3.pdf-27-ATG4B
Genes (45): ATG4C ATG4D ATG5 ATG7 ATG9A ATG9B ATIC ATL1 ATL2 ATL3 ATM ATMIN ATN1 ATOH1 ATOH7 ATOH8 ATOX1 ATP10A ATP10B ATP10D ATP11A ATP11C ATP12A ATP13A1 ATP13A2 ATP13A3 ATP13A4 ATP13A5 ATP1A1 ATP1A2 ATP1A3 ATP1A4 ATP1B1 ATP1B2 ATP1B3 ATP1B4 ATP2A1 ATP2A2 ATP2A3 ATP2B1 ATP2B2 ATP2B3 ATP2B4 ATP2C1 PGGHG

Column: DataSheet3.pdf-28-ATP2C2
Genes (47): ATP4A ATP4B ATP5F1A ATP5F1B ATP5F1C ATP5F1D ATP5F1E ATP5MC1 ATP5MC2 ATP5MC3 ATP5ME ATP5MF ATP5MF-PTCD1 ATP5MG ATP5PB ATP5PD ATP5PF ATP5PO ATP6AP1 ATP6AP2 ATP6V0A1 ATP6V0A2 ATP6V0A4 ATP6V0B ATP6V0C ATP6V0D1 ATP6V0D2 ATP6V0E1 ATP6V0E2 ATP6V1A ATP6V1B1 ATP6V1B2 ATP6V1C1 ATP6V1C2 ATP6V1D ATP6V1E1 ATP6V1E2 ATP6V1F ATP6V1G1 ATP6V1G2 ATP6V1G3 ATP6V1H ATP7A ATP7B ATP8A1 DMAC2 DMAC2L

Column: DataSheet3.pdf-29-ATP8A2
Genes (47): ATP8B1 ATP8B2 ATP8B3 ATP8B4 ATP9A ATP9B ATPAF1 ATPAF2 ATR ATRIP ATRN ATRNL1 ATRX ATXN1 ATXN10 ATXN1L ATXN2 ATXN2L ATXN3 ATXN7 ATXN7L1 ATXN7L2 ATXN7L3 AUH AUNIP AUP1 AURKA AURKAIP1 AURKB AURKC AUTS2 AVEN AVIL AVL9 AVP AVPI1 AVPR1A AVPR1B AVPR2 AWAT1 AXDND1 AXIN1 AXIN2 AXL AZGP1 CARNS1 DPH6

Column: DataSheet3.pdf-30-AZI2
Genes (41): AZIN1 AZIN2 AZU1 B2M B3GALNT1 B3GALNT2 B3GALT1 B3GALT4 B3GALT5 B3GALT6 B3GAT1 B3GAT2 B3GAT3 B3GLCT B3GNT2 B3GNT3 B3GNT4 B3GNT6 B3GNT7 B3GNT8 B3GNT9 B4GALNT1 B4GALNT2 B4GALNT3 B4GALNT4 B4GALT1 B4GALT2 B4GALT3 B4GALT4 B4GALT5 B4GALT6 B4GALT7 B9D1 B9D2 BAALC BABAM1 BACE1 BACE2 BACH1 BACH2 QTGAL

Column: DataSheet3.pdf-31-BAD
Genes (46): ABHD16A ADGRB1 ADGRB2 ADGRB3 BAG1 BAG2 BAG3 BAG4 BAG5 BAG6 BAGE3 BAGE4 BAHCC1 BAHD1 BAIAP2 BAIAP2L1 BAIAP2L2 BAIAP3 BAK1 BAMBI BANF1 BANF2 BANK1 BANP BAP1 BARD1 BARHL1 BARHL2 BARX1 BARX2 BASP1 BATF BATF2 BATF3 BAX BAZ1A BAZ1B BAZ2A BAZ2B BBC3 BBIP1 BBS1 GPANK1 PRRC2A PRRC2B PRRC2C

Column: DataSheet3.pdf-32-BBS10
Genes (48): BBS2 BBS4 BBS5 BBS7 BBS9 BBX BCAM BCAN BCAP29 BCAP31 BCAR1 BCAR3 BCAS1 BCAS2 BCAS3 BCAS4 BCAT1 BCAT2 BCCIP BCDIN3D BCHE BCKDHA BCKDHB BCKDK BCL10 BCL11A BCL11B BCL2 BCL2L1 BCL2L10 BCL2L11 BCL2L12 BCL2L13 BCL2L14 BCL2L15 BCL2L2 BCL2L2-PABPN1 BCL3 BCL6 BCL6B BCL7A BCL7B BCL7C BCL9 BCL9L BCLAF1 BCO1 BCO2

Column: DataSheet3.pdf-33-BCOR
Genes (41): BCORL1 BCR BCS1L BDH1 BDH2 BDKRB1 BDKRB2 BDNF BDP1 BEAN1 BECN2 BEGAIN BEND2 BEND3 BEND4 BEND5 BEND6 BEND7 BEST1 BEST2 BEST3 BEST4 BET1 BET1L BEX1 BEX2 BEX4 BEX5 BFAR BFSP1 BFSP2 BGLAP BGN BHLHA15 BHLHA9 BHLHE22 BHLHE23 BHLHE40 DCAF5 GPRASP3 TRAPPC3L

Column: DataSheet3.pdf-34-BHLHE41
Genes (44): BHMT BHMT2 BICC1 BICD1 BICD2 BID BIK BIN1 BIN2 BIN3 BIRC2 BIRC3 BIRC5 BIRC6 BIRC7 BIVM BIVM-ERCC5 BLACAT1 BLCAP BLID BLK BLM BLMH BLNK BLOC1S1 BLOC1S2 BLOC1S3 BLOC1S6 BLVRA BLVRB BLZF1 BMF BMI1 BMP1 BMP10 BMP15 BMP2 BMP2K BMP3 BMP4 BMP5 BMP6 BMP7 MEIOSIN

Column: DataSheet3.pdf-35-BMP7-AS1
Genes (38): BMP8A BMP8B BMPER BMPR1A BMPR1B BMPR2 BMS1 BMX BNC1 BNC2 BNIP1 BNIP2 BNIP3 BNIP3L BNIPL BOC BOD1 BOD1L1 BOD1L2 BOK BOLA1 BOLA2 BOLA3 BOLL BOP1 BPGM BPHL BPI BPIFA1 BPIFA2 BPIFA3 BPIFB1 BPIFB2 BPIFB3 BPIFB4 BPIFB6 BPIFC BPNT1

Column: DataSheet3.pdf-36-BPTF
Genes (43): BABAM2 BRAF BRAP BRAT1 BRCA1 BRCA2 BRCC3 BRD1 BRD2 BRD3 BRD4 BRD7 BRD8 BRD9 BRDT BRF1 BRF2 BRI3 BRICD5 BRINP1 BRINP2 BRINP3 BRIP1 BRK1 BRMS1 BRMS1L BROX BRPF1 BRPF3 BRSK1 BRSK2 BRWD1 BRWD3 BSCL2 BSDC1 BSG BSN BSPRY CELF4 CELF5 CELF6 MPC1 MPC2

Column: DataSheet3.pdf-37-BST1
Genes (47): ABTB3 BST2 BSX BTAF1 BTBD1 BTBD10 BTBD16 BTBD17 BTBD18 BTBD19 BTBD2 BTBD3 BTBD6 BTBD7 BTBD8 BTBD9 BTD BTF3 BTF3L4 BTG1 BTG2 BTG3 BTG4 BTLA BTN1A1 BTN2A1 BTN2A2 BTN3A1 BTN3A2 BTN3A3 BTNL2 BTNL3 BTNL8 BTNL9 BTRC BUB1 BUB1B BUB3 BUD13 BUD31 BYSL BZW1 BZW2 DEPP1 POPDC1 SLX4 TSPOAP1

Column: DataSheet3.pdf-38-C10orf105
Genes (39): ADIRF ARMH3 BORCS7 C10orf120 C10orf53 C10orf67 C10orf71 C10orf88 C10orf90 CABCOCO1 CACUL1 CC2D2B CCDC172 CCDC186 CFAP43 CFAP46 EDRF1 FAM204A FAM241B FRA10AC1 FUOM KXD1 LRMDA NEBL PLEKHS1 PROSER2 PRXL2A R3HCC1L SFR1 SKIDA1 SPMIP5 TASOR2 TBATA TEX36 TMEM254 TMEM273 VSIR VSTM4 WBP1L

Column: DataSheet3.pdf-39-C10orf99
Genes (41): AAMDC AKIP1 ANAPC15 ARL14EP C11orf16 C11orf21 C11orf24 C11orf52 C11orf58 C11orf65 C11orf68 C11orf71 C11orf86 C11orf87 C11orf91 CATSPERZ CFAP300 CFAP68 CSTPP1 DDIAS EMSY HIKESHI HOATZ IFT46 IFTAP JHY KIAA1549L LMNTD2 MAJIN MSANTD2 MYRF NKAPD1 PLET1 POU2AF2 POU2AF3 SAXO4 SELENOH SMCO4 TOP6BL UQCC3 VSTM5

Column: DataSheet3.pdf-40-C11orf94
Genes (43): ATG101 C11orf97 C12orf42 C12orf43 C12orf56 C12orf57 C12orf60 C12orf75 C12orf76 CCDC184 CCER1 COX14 ETFBKMT FAM222A FERRY3 HECTD4 INTS13 KANSL2 KICS2 LYLDT1 METTL25 MTRFR MYG1 NOPCHAP1 PIANP PLEKHG7 PROSER1 REDIC1 RESF1 RGCC RITA1 RLIG1 RUBCNL SMCO2 SMCO3 SPRING1 SPRYD7 SPX TEX26 TEX29 TIGAR UQCC6 ZFTA

Column: DataSheet3.pdf-41-C13orf28
Genes (37): ARMH4 ATP5MJ BORA C14orf119 C14orf132 C14orf180 CCDC169 CCDC175 CCDC198 CEP128 COA8 DGLUCY DNAAF2 DORIP1 EFCAB11 ERG28 FAM216B GON7 GPATCH2L IFT43 L3HYPDH LRRC74A LYSET MEDAG METTL21C MIS18BP1 NOXRED1 NRDE2 PCNX4 RIOX1 SERTM1 SLIRP SYNE3 TMEM260 VCPKMT VIPAS39 VRTN

Column: DataSheet3.pdf-42-C14orf39
Genes (38): BBOF1 C14orf93 C15orf40 C15orf61 C15orf62 CCDC197 CCDC32 CCDC9B CDIN1 CFAP161 CLBA1 COXFA4L3 EMC7 EXOC3L4 FAM219B GDPGP1 INSYN1 INTS14 IRF2BPL KATNBL1 KNSTRN METTL26 MIDEAS NPAP1 NPRL3 NUTM1 PIERCE2 PPP1R36 PRMT2IP PRR35 REC114 SLC25A47 SYNE3 TEDC1 TERB2 TICRR TMEM266 TSR3

Column: DataSheet3.pdf-43-C16orf45
Genes (44): ADPRM C16orf46 C16orf54 C16orf78 C16orf82 C16orf86 C16orf89 C16orf95 C16orf96 C17orf100 CDIP1 CEP20 CFAP20 CFAP97D1 CLMB DNAAF8 FIMP1 HAPSTR1 HDIP1 HID1 KNOP1 LYRM9 MEIOB MEIOC METTL22 MIEN1 MOSMO NATD1 OGFOD3 PAGR1 PDZD9 PGBDF PHAF1 RUSF1 SEPTIN4 SPATA33 TEDC2 TEFM TEN1 UQCC4 USB1 VPS35L VPS9D1 ZFHX3

Column: DataSheet3.pdf-44-C17orf51
Genes (37): AKAIN1 ANKRD40CL ARK2N BORCS6 C17orf67 C17orf75 C18orf21 C18orf32 C18orf54 C18orf63 CCDC178 CHCT1 CHMP1B CTC1 CYBC1 EFCAB13 ELP5 EPOP FAAP100 FAM222B HROB IL40 LDLRAD4 LIAT1 LRRC75A METTL23 MIMS1 NCBP3 OXLD1 PRAC2 RBFA RMC1 SLC35D4 SMIM21 SPMAP1 TEPSIN TPGS2

Column: DataSheet3.pdf-45-C19orf10
Genes (46): ACTMAP ANGPTL8 BABAM1 BRME1 C19orf12 C19orf18 C19orf25 C19orf38 C19orf44 C19orf47 C19orf53 C19orf67 C19orf81 C19orf84 CACTIN CBARP DNAAF3 EMC10 ERICH4 FAAP24 FAM174C IZUMO2 IZUMO4 KXD1 MCEMP1 MFSD12 MISP PEAK3 PROSER3 R3HDM4 REX1BD SAXO5 SHFL SIGLECL1 SMG9 SMIM24 SMIM7 SWSAP1 SYNE4 TIMM29 TMEM259 TPGS1 TRIR URI1 WDR83OS ZSWIM9

Column: DataSheet3.pdf-46-C1D
Genes (45): AUNIP AXDND1 C1GALT1 C1GALT1C1 C1orf105 C1orf115 C1orf116 C1orf122 C1orf141 C1orf146 C1orf159 C1orf162 C1orf167 C1orf174 C1orf185 CATSPERE CCDC181 CCDC190 CFAP107 CIMAP2 CIROZ COA7 CZIB DRAXIN ERICH3 FIRRM FSAF1 FYB2 GCSAML INAVA INKA2 KDF1 LRIF1 MAB21L3 MICOS10 MNMIP1 MROH7 NCMAP PERM1 PITHD1 RHEX SHCBP1L SPMIP3 SPRTN UTP25

Column: DataSheet3.pdf-47-C1orf189
Genes (41): ARMH1 C1orf198 C1orf21 C1orf216 C1orf226 C1orf35 C1orf50 C1orf52 C1orf53 C1orf54 C1orf56 C1orf74 C1orf87 CCDC185 CFAP276 CHTOP CIART CIMAP3 COA6 CPLANE2 FAAP20 GLMP HENMT1 IBA57 LTAP1 METTL25B NTPCR ODR4 RIIAD1 RSRP1 SDE2 SPATA45 SRARP STPG1 SWT1 SZT2 TCEANC2 TEX46 THEMIS2 TMEM240 TRMT1L

Column: DataSheet3.pdf-48-C1orf9
Genes (45): ABHD16B BPIFB3 BPIFB4 C1QA C1QB C1QBP C1QC C1QL1 C1QL2 C1QL3 C1QL4 C1QTNF1 C1QTNF2 C1QTNF3 C1QTNF4 C1QTNF5 C1QTNF6 C1QTNF7 C1QTNF8 C1QTNF9 C1QTNF9B C1R C1RL C1orf94 C2 C20orf141 C20orf173 CCM2L CCSAP CNBD2 DZANK1 FAM217B LAMP5 LRRC71 MIMS2 MROH8 MTCL2 NOL4L OCSTAMP OSER1 PRXL2B RBBP8NL STUM TLDC2 TMEM234

Column: DataSheet3.pdf-49-C20orf194
Genes (33): AAR2 ADISSP AP5S1 ARHGAP40 BPIFA3 C20orf202 C20orf203 C20orf96 C21orf58 CFAP298 CFAP410 CFAP61 CIMIP1 EPCIP EVA1C FNDC11 GATD3 MAP3K7CL MGME1 MIS18A NDUFAF5 PAXBP1 RAB5IF RTF2 SCP2D1 SHLD1 SLC52A3 SLX9 SPATC1L TMEM230 TMEM74B TSPEAR YBEY

Column: DataSheet3.pdf-50-C21orf91
Genes (38): ATRAID C22orf15 C22orf23 C22orf39 C22orf42 C2CD2 C2CD2L C2CD3 C2CD4A C2CD4B C2CD4C C2orf15 C2orf42 CDPF1 CIMIP4 CIMIP5 CNOT11 CNPPD1 DRC1 DRICH1 ECRG4 GUCD1 KIAA0930 LDAH LRRC75B MAB21L4 PRR14L PRR30 RRM2 RTCB RTL10 SLC35F6 SMDT1 SPATA31H1 SYCE3 TANGO2 TSLIG2 WDCP

Column: DataSheet3.pdf-51-C2orf55
Genes (45): AKAP19 ANKUB1 C2orf66 C2orf68 C2orf72 C2orf76 C2orf80 C2orf81 C3 C3AR1 C3orf18 C3orf22 CATIP CFAP210 CFAP91 CIMIP2C CIMIP6 CLHC1 CMSS1 COA5 DEMA1 EFCAB12 FAM194C FAM228A FANCD2OS KANSL1L M1AP MISO1 NDUFAF7 PCARE PTRHD1 RMP64 RTP5 SNORC SSUH2 STPG4 TAMM41 TCAIM TEX44 TEX55 TIMMDC1 TRABD2A TYW5 WDPCP XXYLT1

Column: DataSheet3.pdf-52-C3orf35
Genes (39): ABHD18 ARLN C3orf38 C3orf49 C3orf52 C3orf70 C4A C4B C4BPA C4BPB C4orf17 C4orf33 C4orf36 CFAP20DC CFAP299 CIMIP7 DIPK2A ELP6 EOGT FAM241A FOXL2NB HMCES HPF1 INKA1 MB21D2 NDNF NOA1 ODAPH PGCKA1 POMGNT2 PRR23E SMCO1 SMIM14 SPTSSB STPG2 TASOR TOPAZ1 TRMT44 ZGRF1

Column: DataSheet3.pdf-53-C4orf38
Genes (43): ANXA2R C4orf50 C4orf51 C5 C5AR1 C5AR2 C5orf15 C5orf24 C5orf34 C5orf46 C5orf47 C5orf52 C5orf58 CFAP90 CFAP96 CPLANE1 CREBRF CYSTM1 DCANP1 FAXDC2 FDCSP IGIP KIAA0825 MACIR MGARP MRNIP MSANTD1 NADK2 NICOL1 NREP POC5 RIMOC1 SETD9 SIMC1 SMIM20 SMIM3 SPMIP10 SPMIP2 TMA16 TMEM267 TRAPPC11 TRAPPC13 ZBED8

Column: DataSheet3.pdf-54-C5orf64
Genes (37): ABRACL ADGB ADTRP ATAT1 C6 C6orf118 C6orf120 C6orf132 C6orf136 C6orf15 C6orf163 CCDC167 CEP57L1 CFAP206 CGAS CLPSL1 DNPH1 FAM217A FAXC ILRUN KHDC1 LRRC73 METTL24 MLIP MMS22L MTCL3 MTRES1 PTCHD4 PXDC1 RRP36 SLC18B1 SMIM29 SMIM8 TBC1D32 TMEM244 TSBP1 UQCC2

Column: DataSheet3.pdf-55-C6orf204
Genes (38): ARMC12 ARMH2 BNIP5 BRAT1 C6orf47 C6orf52 C6orf58 C6orf62 C6orf89 C7 C7orf25 C7orf33 CCDC170 COA1 CYREN DCPH1 FAM221A FAM229B GET4 INTS15 KHDC3L MPIG6B MTURN PPP1R17 PPP1R35 SAPCD1 SAYSD1 SDHAF4 SOFU1 SPMIP4 SUGCT TMEM242 TMEM243 TMEM248 TRAPPC14 VWA7 ZBED8L ZC2HC1B

Column: DataSheet3.pdf-56-C7orf50
Genes (34): C7orf57 C8A C8B C8G C8orf33 C8orf34 C8orf44-SGK3 C8orf48 C8orf58 C8orf74 C8orf76 CFAP418 CPED1 ERICH5 FMC1-LUC7L2 HILPDA LAMTOR4 LSMEM1 MROH6 NAT16 NDUFAF6 NYAP1 PPDPFL RBIS RBM48 SAMTOR SEM1 SMIM19 SPMIP7 STMP1 TCIM TDRP TTI2 VXN

Column: DataSheet3.pdf-57-C8orf79
Genes (36): AARD AOPEP ARHGEF39 BBLN C8orf88 C9 C9orf153 C9orf40 C9orf43 CATSPERQ CFAP157 CFAP77 CFAP95 CYSRT1 DMAC1 EQTN FAM219A FRRS1L IDNK LURAP1L MSANTD3 PAXX PGAP4 PIERCE1 PLGRKT PRXL2C RPP25L SAPCD2 SBSPON SPATA31G1 SPMIP6 SPOUT1 STPG3 SWI5 TOR4A TRMO

Column: DataSheet3.pdf-58-C9orf47
Genes (43): AK8 C9orf50 C9orf57 C9orf72 C9orf78 C9orf85 CA1 CA10 CA12 CA13 CA14 CA3 CA4 CA5A CA5B CA6 CA7 CA8 CA9 CAAP1 CAB39 CAB39L CABIN1 CABLES1 CABLES2 CABP1 CABP2 CABP5 CABP7 CACFD1 CARD19 CCDC171 COQ8A INIP QNG1 RABL6 SHOC1 SPATA6L STKLD1 TMEM245 TMEM252 TMEM268 TPRN

Column: DataSheet3.pdf-59-CABYR
Genes (43): CACFD1 CACHD1 CACNA1A CACNA1B CACNA1C CACNA1D CACNA1E CACNA1F CACNA1G CACNA1H CACNA1I CACNA1S CACNA2D1 CACNA2D2 CACNA2D3 CACNA2D4 CACNB1 CACNB2 CACNB3 CACNB4 CACNG1 CACNG2 CACNG3 CACNG4 CACNG5 CACNG6 CACNG7 CACNG8 CACUL1 CACYBP CAD CADM1 CADM2 CADM3 CADM4 CADPS CADPS2 CAGE1 CALB1 CALB2 CALCA CALCB CALCOCO1

Column: DataSheet3.pdf-60-Unnamed_0
Genes (46): CALCR CALCRL CALD1 CALHM1 CALHM2 CALHM3 CALM1 CALM2 CALM3 CALML3 CALML4 CALML5 CALML6 CALN1 CALR CALU CALY CAMK1 CAMK1D CAMK1G CAMK2A CAMK2B CAMK2D CAMK2G CAMK2N1 CAMK4 CAMKK1 CAMKK2 CAMKMT CAMKV CAMP CAMSAP1 CAMSAP2 CAMSAP3 CAMTA1 CAMTA2 CAND1 CAND2 CANT1 CANX CAP1 CAP2 CAPG CAPN1 CAPN10 CAPN11

Column: DataSheet3.pdf-61-CAPN12
Genes (41): CAPN13 CAPN14 CAPN15 CAPN2 CAPN3 CAPN5 CAPN6 CAPN7 CAPN8 CAPN9 CAPNS1 CAPRIN1 CAPRIN2 CAPS2 CAPSL CAPZA1 CAPZA2 CAPZA3 CAPZB CARD10 CARD11 CARD14 CARD18 CARD6 CARD8 CARD9 CARF CARHSP1 CARM1 CARNS1 CARS1 CARS2 CARTPT CASD1 CASK CASKIN1 CASKIN2 DNAI7 GOLM2 KNL1 NAXD

Column: DataSheet3.pdf-62-CASP1
Genes (47): CASP10 CASP12 CASP14 CASP2 CASP3 CASP4 CASP5 CASP6 CASP7 CASP8 CASP8AP2 CASP9 CASQ1 CASQ2 CASR CASS4 CAST CASZ1 CAT CATIP CATSPER1 CATSPER2 CATSPER4 CATSPERB CATSPERD CATSPERG CAV1 CAV2 CAV3 CBFA2T2 CBFA2T3 CBFB CBL CBLB CBLC CBLL1 CBLN1 CBLN2 CBLN3 CBLN4 CBR1 CBR3 CBR4 CBS MICU1 ZNG1A ZNG1B

Column: DataSheet3.pdf-63-CBWD5
Genes (47): CBX1 CBX2 CBX3 CBX4 CBX5 CBX6 CBX7 CBX8 CBY1 CBY3 CC2D1A CC2D1B CC2D2A CC2D2B CCAR1 CCAR2 CCBE1 CCDC102A CCDC102B CCDC106 CCDC107 CCDC110 CCDC112 CCDC116 CCDC117 CCDC12 CCDC120 CCDC121 CCDC122 CCDC124 CCDC125 CCDC126 CCDC127 CFAP263 CFAP36 CFAP53 CFAP65 DNAAF19 KYAT1 KYAT3 MCU MCUB ODAD1 PRIMPOL SGF29 TEKTL1 VMA22

Column: DataSheet3.pdf-64-CCDC129
Genes (40): BBOF1 CCDC13 CCDC134 CCDC136 CCDC138 CCDC14 CCDC141 CCDC142 CCDC144A CCDC146 CCDC148 CCDC149 CCDC15 CCDC150 CCDC152 CCDC154 CCDC157 CCDC158 CCDC159 CCDC160 CCDC163 CCDC166 CCDC17 CCDC170 CCDC171 CCDC175 CCDC177 CCDC178 CCDC179 CCDC18 CCDC180 CCDC181 CCDC182 CFAP210 CFAP58 KASH5 LRTM3 ODAD3 VPS50 YJU2B

Column: DataSheet3.pdf-65-CCDC183
Genes (47): BICDL1 BICDL2 CCDC22 CCDC24 CCDC25 CCDC27 CCDC28A CCDC28B CCDC3 CCDC30 CCDC33 CCDC34 CCDC38 CCDC39 CCDC40 CCDC42 CCDC43 CCDC47 CCDC50 CCDC51 CCDC57 CCDC6 CCDC60 CCDC61 CCDC62 CCDC63 CCDC66 CCDC68 CCDC69 CCDC7 CCDC70 CCDC71 CEP112 CEP83 CEP85 CFAP100 CFAP45 CFAP73 CWC25 DEUP1 EFCC1 IHO1 MIX23 NSRP1 SPICE1 SVBP WASHC3

Column: DataSheet3.pdf-66-CCDC74A
Genes (48): CCDC74B CCDC77 CCDC78 CCDC8 CCDC80 CCDC81 CCDC82 CCDC83 CCDC85A CCDC85C CCDC86 CCDC87 CCDC88A CCDC88B CCDC88C CCDC89 CCDC9 CCDC90B CCDC91 CCDC92 CCDC93 CCDC97 CCER2 CCHCR1 CCK CCKAR CCKBR CCL1 CCL14 CCL15 CCL16 CCL17 CCL18 CCL2 CCL20 CCL23 CCL24 CCL25 CCL27 CCL28 CENATAC CFAP184 GPATCH11 MCUR1 SPDL1 TERB1 TRMT13 YJU2

Column: DataSheet3.pdf-67-CCL3
Genes (47): CCL4 CCL4L1 CCL5 CCL7 CCL8 CCM2 CCM2L CCNA1 CCNA2 CCNB1 CCNB1IP1 CCNB2 CCNB3 CCNC CCND1 CCND2 CCND3 CCNDBP1 CCNE1 CCNE2 CCNF CCNG1 CCNG2 CCNH CCNI CCNI2 CCNJ CCNJL CCNK CCNL1 CCNL2 CCNO CCNT1 CCNT2 CCNY CCNYL1 CCPG1 CCR1 CCR10 CCR2 CCR3 CCR4 CCR5 CCR6 CCR7 CCR8 CCR9

Column: DataSheet3.pdf-68-CCRL2
Genes (46): CCSAP CCSER1 CCSER2 CCT2 CCT3 CCT4 CCT5 CCT6A CCT7 CCT8 CCT8L2 CCZ1 CD101 CD109 CD14 CD151 CD160 CD163 CD163L1 CD164 CD164L2 CD177 CD180 CD19 CD1A CD1B CD1C CD1D CD1E CD2 CD200 CD200R1 CD200R1L CD209 CD22 CD226 CD24 CD244 CD247 CD248 CD27 CD274 CD276 CD28 CD2AP NOCT

Column: DataSheet3.pdf-69-CD2BP2
Genes (48): CD300A CD300C CD300E CD300LB CD300LD CD300LF CD300LG CD302 CD320 CD34 CD36 CD37 CD38 CD3D CD3E CD3G CD4 CD40 CD40LG CD44 CD46 CD47 CD48 CD5 CD52 CD53 CD55 CD58 CD59 CD5L CD6 CD63 CD68 CD7 CD72 CD74 CD79A CD79B CD80 CD81 CD82 CD83 CD84 CD86 CD8A CD8B CD9 POLR1G

Column: DataSheet3.pdf-70-CD93
Genes (46): CD96 CD99L2 CDA CDADC1 CDAN1 CDC123 CDC14A CDC14B CDC14C CDC16 CDC20 CDC20B CDC23 CDC25A CDC25B CDC25C CDC26 CDC27 CDC34 CDC37 CDC37L1 CDC40 CDC42 CDC42BPA CDC42BPB CDC42BPG CDC42EP1 CDC42EP2 CDC42EP3 CDC42EP4 CDC42EP5 CDC42SE1 CDC42SE2 CDC45 CDC5L CDC6 CDC7 CDC73 CDCA2 CDCA4 CDCA5 CDCA7 CDCA7L CDCA8 CDCP1 CDCP2

Column: DataSheet3.pdf-71-CDGAP
Genes (48): CDH1 CDH10 CDH11 CDH12 CDH13 CDH15 CDH16 CDH17 CDH18 CDH2 CDH20 CDH22 CDH23 CDH24 CDH26 CDH3 CDH4 CDH5 CDH6 CDH7 CDH8 CDH9 CDHR1 CDHR2 CDHR3 CDHR4 CDIP1 CDIPT CDK1 CDK10 CDK11A CDK11B CDK12 CDK13 CDK14 CDK15 CDK16 CDK17 CDK18 CDK19 CDK2 CDK20 CDK2AP1 CDK2AP2 CDK3 CDK4 CDK5 CDK5R1

Column: DataSheet3.pdf-72-CDK5R2
Genes (42): CDK5RAP1 CDK5RAP2 CDK5RAP3 CDK6 CDK7 CDK8 CDK9 CDKAL1 CDKL1 CDKL2 CDKL3 CDKL4 CDKL5 CDKN1A CDKN1B CDKN1C CDKN2A CDKN2AIP CDKN2B CDKN2C CDKN3 CDO1 CDON CDPF1 CDR2 CDR2L CDRT4 CDS1 CDS2 CDSN CDT1 CDV3 CDX1 CDX2 CDX4 CDYL CDYL2 CEACAM1 CEACAM16 CEACAM18 FBXW10B XTBD1

Column: DataSheet3.pdf-73-CEACAM19
Genes (42): ADA2 CEACAM20 CEACAM21 CEACAM3 CEACAM4 CEACAM5 CEACAM6 CEACAM8 CEBPA CEBPB CEBPD CEBPE CEBPG CEBPZ CEBPZOS CECR2 CEL CELA1 CELA2B CELA3B CELF1 CELF2 CELF3 CELF4 CELF5 CELF6 CELSR1 CELSR2 CELSR3 CEMIP CEMP1 CEND1 CENPB CENPC CENPE CENPF CENPH CENPK CENPL CPAP HDHD5 TMEM121B

Column: DataSheet3.pdf-74-CENPM
Genes (47): CENPN CENPO CENPP CENPQ CENPT CENPU CENPV CEP104 CEP112 CEP120 CEP126 CEP128 CEP131 CEP135 CEP152 CEP164 CEP170 CEP170B CEP19 CEP192 CEP250 CEP290 CEP295 CEP350 CEP41 CEP44 CEP55 CEP57 CEP63 CEP68 CEP70 CEP72 CEP78 CEP83 CEP85 CEP85L CEP89 CEP97 CEPT1 CERCAM CERK CERKL CERS2 CERS3 CERS5 CERS6 CES1

Column: DataSheet3.pdf-75-CES2
Genes (43): CES3 CES4A CES5A CETN1 CETP CFAP126 CFAP20 CFAP221 CFAP36 CFAP43 CFAP44 CFAP45 CFAP46 CFAP52 CFAP53 CFAP54 CFAP57 CFAP58 CFAP61 CFAP69 CFAP70 CFAP74 CFAP97 CFAP99 CFB CFD CFDP1 CFH CFHR1 CFHR2 CFHR3 CFHR4 CFHR5 CFI CFL1 CFL2 CFLAR CFP CFTR CGB1 CGB2 CGB5 CGB7

Column: DataSheet3.pdf-76-CGB8
Genes (47): CGGBP1 CGN CGNL1 CGREF1 CGRRF1 CH25H CHAC1 CHAC2 CHAD CHADL CHAF1A CHAF1B CHAMP1 CHAT CHCHD1 CHCHD10 CHCHD2 CHCHD3 CHCHD4 CHCHD5 CHCHD6 CHCHD7 CHD1 CHD1L CHD2 CHD3 CHD4 CHD5 CHD6 CHD7 CHD8 CHD9 CHDH CHEK1 CHEK2 CHERP CHFR CHGA CHGB CHI3L2 CHIA CHIC2 CHID1 CHIT1 CHKA CHL1 COA4

Column: DataSheet3.pdf-77-CHL1-AS1
Genes (46): CHM CHMP1A CHMP1B CHMP2A CHMP2B CHMP3 CHMP4A CHMP4B CHMP4C CHMP5 CHMP6 CHMP7 CHN1 CHN2 CHODL CHORDC1 CHP1 CHP2 CHPF2 CHPT1 CHRAC1 CHRD CHRDL1 CHRDL2 CHRM1 CHRM2 CHRM3 CHRM4 CHRM5 CHRNA1 CHRNA10 CHRNA2 CHRNA3 CHRNA4 CHRNA5 CHRNA6 CHRNA7 CHRNA9 CHRNB1 CHRNB2 CHRNB3 CHRNB4 CHRND CHRNE CHRNG CHST1

Column: DataSheet3.pdf-78-CHST10
Genes (47): CHST11 CHST12 CHST13 CHST14 CHST15 CHST2 CHST3 CHST4 CHST5 CHST6 CHST7 CHST8 CHST9 CHSY1 CHSY3 CHTF18 CHTF8 CHTOP CHUK CHURC1 CIAO1 CIAPIN1 CIART CIB1 CIB2 CIB3 CIB4 CIC CIDEA CIDEC CIITA CILP CILP2 CINP CIRBP CIRSR CISD1 CISD2 CISD3 CISH CIT CITED1 CITED2 CITED4 CIZ1 CKAP2 UTP4

Column: DataSheet3.pdf-79-CKAP2L
Genes (46): CKAP4 CKAP5 CKB CKLF CKLF-CMTM1 CKM CKMT2 CKS2 CLASP1 CLASP2 CLASRP CLC CLCA1 CLCA2 CLCA4 CLCC1 CLCF1 CLCN1 CLCN2 CLCN3 CLCN4 CLCN5 CLCN6 CLCN7 CLCNKA CLCNKB CLDN1 CLDN10 CLDN11 CLDN12 CLDN14 CLDN15 CLDN16 CLDN17 CLDN18 CLDN19 CLDN2 CLDN20 CLDN23 CLDN24 CLDN25 CLDN3 CLDN34 CLDN5 CLDN6 CLDN7

Column: DataSheet3.pdf-80-CLDN9
Genes (46): CLDND1 CLDND2 CLEC10A CLEC11A CLEC12A CLEC14A CLEC16A CLEC17A CLEC18A CLEC18B CLEC18C CLEC1A CLEC1B CLEC2A CLEC2B CLEC2D CLEC2L CLEC3A CLEC3B CLEC4A CLEC4C CLEC4D CLEC4E CLEC4F CLEC4G CLEC5A CLEC6A CLEC7A CLEC9A CLGN CLIC1 CLIC2 CLIC3 CLIC4 CLIC5 CLIC6 CLINT1 CLIP1 CLIP2 CLIP3 CLIP4 CLK1 CLK2 CLK3 CLK4 CLMN
